Paper: PMC10726133
Source: Rummagene, which extracts columns of genes from supplementary tables. Genes are given as human symbols even where the study used another organism, and not in the table's order.

Column: Table_5.XLSX-CHL_vs_polyp-Unnamed_1
Caption: We identified a total of 2,749 host proteins across all bile samples (**Supplementary Table S5**)  Click here for additional data file
Genes (251): ACP2 RNASE3 CNP ELANE CFP UQCRC2 CFL1 GFPT1 HBA1 PLXDC2 PRTN3 HEXB PSMD10 CLRN3 MAN2A1 GGT1 MUC5AC ENPEP HEXA TTN PTP4A1 OGFR ATP5F1B CANX FGA CLYBL FCGBP SLC30A10 COL6A3 MAMDC4 GPC1 DPP7 HSD17B11 SORL1 TRRAP RALB DCXR S100A9 CRP GAA FERMT2 MMP1 TMC4 SPTAN1 ALDOB SULT1A1 STAB1 C1QA DPYSL2 ALDH3A2 MAN1A1 ATP8B1 CLN5 CTRC PRDX3 LCN2 ACTN1 ARRDC1 ADH1B IL1R1 MMP9 COL5A1 VPS35 UQCRC1 GFM1 HNRNPA0 MRC2 VCAM1 LSAMP DPP10 MSN ACTR3 TREH ADH5 DSG2 ECI2 SERPINB4 MUC5B ANPEP F12 COL6A1 LAMP2 PTPRG DLST FLNC FN1 MME PROCR ART3 NOP58 RTN4R CRHBP IL18R1 NQO1 AZU1 IGFBP7 PHB2 SSH3 CTSG SLC3A1 PROC CSTA GNB2 TFR2 CPA1 RAB35 AKR1D1 ANXA10 LRP1 SLC15A1 BCAP31 ASS1 RAC1 MAN2B1 PTPRD CPQ CELA3A OLFM4 APCS MAOA ITGA1 A2M LEMD2 ERAP1 HPN FGB LHPP ITGB1 FUCA1 TF PGM2 SEPTIN8 AOX1 RO60 NUDT16L1 DEFA3 ECH1 SPTBN1 HSPA1A ARF1 ARG1 SDHA HMGCL ABCG8 ABCC2 FGG PDCD6 PRSS8 FOLH1 ABCB4 ENTPD8 TIMP1 HLA-A HRG PLXNB2 ACTN4 PSMD6 ALDH2 SUCLG1 GSTM1 SMC3 CDC42 VCAN GOLM1 WWP1 S100A8 SNX18 C5 GNA11 HSD17B4 MYO1D LGALS2 PDGFRB BTD PI4KA GPX4 ABCB11 GAS6 FURIN ACSL1 ABCF1 CTSZ TMT1B SERPINB5 ACADVL VIL1 CRYZ RETN CNDP2 PTPRM EIF5 ENPP3 LTF LRRC15 GALM FAM151A CD5L SPINT1 EPX RPL32 SARAF SLC46A1 DDAH2 CDH5 ADAM9 CFH MRC1 MMRN2 ABCB1 LIMA1 RUVBL2 CALM3 ADD2 ACSM3 SNX9 ADH1A YIF1A FUCA2 GDA STXBP2 NPC1L1 CST6 NAGA MPO CES1 PPP1CB TMBIM6 RAB5C DPP4 ADH4 CDH17 CAB39 ABI3BP CTRB2 EHD1 H1-2 ITCH CASP14 LAP3 TMPRSS6 NDUFS4 C4BPA AKR1C1 PXMP2 TMEM63A DLD ACTR2 ATP1B1 CAPN5 CD109 NT5C3A

Column: Table_5.XLSX-acute_vs_polyp-Unnamed_1
Caption: We identified a total of 2,749 host proteins across all bile samples (**Supplementary Table S5**)  Click here for additional data file
Genes (430): HERC4 RAB10 GPC6 SLC25A3 SPTBN1 TES OTUB1 NID2 ITCH CRHBP ARPC1A ILF3 SDHA GNAS SERPINF1 PROCR OAT VCAM1 MAN2A1 SULT2B1 LCN2 ACO2 AHCY LAMP2 SNX18 ARF4 HSPA8 COL5A1 HMGB1 S100A8 LACTB2 LTF FN1 CSTA CTSA DSG2 GLG1 WWP1 CS ALDH9A1 CPM MRC1 DCXR PPA1 GOT2 HRG IL18R1 FCGBP EHD3 TRRAP CES1 TF RAC1 FUCA1 GFPT1 IGFBP7 ARF6 CTSD CALM3 CANX ABCB4 CLU IQGAP2 CD109 RNASE3 HEXB ITGB1 PLXDC2 MAGT1 ADGRL2 SPINT1 DLD NPC1L1 MPO PGK1 IVD GATM EFHD2 APCS LGALS4 MYO1C MYDGF SEC23IP HMGCL GFM1 SLC25A1 CDH17 MSN RNPEP FGG AKR1D1 ARHGDIA ACADVL ABCF1 PLXNB2 ERAP1 RO60 HLCS C4BPA HSD17B11 CRP PLS3 ACTN4 MGAT1 ANXA13 DPP7 P4HB CD44 GNB2 BAIAP2 ACSM3 ATP1A1 PTPRD ART3 ATP5PB IDH1 GPC1 CILP PCOLCE TMPRSS2 MAN2B1 ECI1 CAPN5 ATP1B1 CADM1 BCAM RPS3 LRRC59 AKR1C1 CFP FGB BCAP31 ECHS1 HPD CST6 ADH4 ELANE MMP1 GAS6 MUC5B ABHD14B CD5L SEPTIN8 IGF2R HSPD1 PRG2 LGALS2 YWHAE ADGRG6 EML4 DEFA3 FLNC LAP3 PRDX3 HEBP1 MAN1A1 HSP90AA1 CSF1R HGD CFL1 MDH1 SIRPA ACTR3 AKR7A3 FBP1 AKR1A1 RAB35 DDX39B CASP14 PDCD6 FAT4 ACE2 CTSC IL1R1 ALCAM OLFM4 NAGA IARS2 HSPE1 ABI3BP MME SLC5A1 DNAJC3 POR ADH1A GAA TREH SMC3 TMEM205 RPN1 NDUFV1 PDCD6IP RALB EEF2 TMT1B BAIAP2L1 ANGPTL3 AOX1 GBP1 LRP1 CNDP2 CDC42 C5 PDIA4 MLEC RTN4R STRAP GSTO1 GOLM1 PTP4A1 MAMDC4 CLYBL RMDN1 DPYSL2 HSPA1A MTCH2 HBA1 HLA-A BTD MAN2B2 ERO1A NDUFS4 RP2 HBB ENPEP ATP5F1A GPRC5C TMC4 MYO1D SLC30A10 CNP FERMT2 RUVBL2 DDT ANXA4 VPS26B CES2 MDH2 PROC B4GALT5 SERPINB5 CFH GRB2 ST14 HEXA GGT1 HNRNPA0 PI4KA GPX2 COL6A1 DPP10 VPS35 ADD2 COMP PTPRG GDA LSAMP GLUD1 PRDX1 ENPP3 COL6A3 GPHN SLC46A1 LRRC15 UQCRC1 WDR1 CHST4 TMEM198 IL6ST GSTA2 GPLD1 PGM2 ACAA2 HBD SLC15A1 MMP9 CTSG ACTR2 CMPK1 CEMIP2 GSTP1 DSTN ANPEP MYO1B RTN4 PXMP2 ADAM10 CCDC47 MAT2A CTSZ SORL1 CAB39 HSP90AB1 TPM4 DLST C2 ADAM9 SLC9A3 DDAH2 ART4 SEPTIN10 MUC5AC GMPPB CLIC4 YWHAZ ACTR1A SDHB ARRDC1 PTPRM TWF1 ENTPD8 SELL SUCLG2 PSMD6 ASL GCLC ASS1 SPTAN1 S100A9 CPQ CPT2 ENPP2 MRC2 UBA1 CLN5 EPS8 EPHA1 HSP90B1 ARF1 RAB1A AZU1 ABCB11 NME2 ACOT9 CDH1 PPP1CA HLA-DRB3 CRYZ PSMD10 CCT8 SNRPD2 ACTN1 UQCRC2 SSR4 ECH1 OGDH F12 RAB7A DUSP14 TTN RHAG LCP1 GSTM1 GPT ACP2 GPD1 EFNB1 ALDH1A1 PLTP NAGLU RAB5C PEBP1 WDR11 ADH5 NQO1 TFR2 GNA11 FAM151A ENTPD5 GPX4 ALDH3A2 LMAN2 GPI VIL1 C1QB FLNB RDX PFKL MVP ALDOB CLRN3 TMPRSS6 SECTM1 HPN PDGFRB GALM ACSL1 PPP1CB ATP2A2 NDUFS7 ABCB1 ABCG8 ALDH2 RPL32 FUCA2 ECI2 EPHX1 A2M SULT1A1 ADH1C GNB1 NT5C3A EIF5 CDH5 GNAI2 C1QA NUDT16L1 YIF1A ATP5F1B TIMP1 MAOA TMBIM6 VCAN CMBL ABCC2 DDAH1 GPX3 ARG1 FOLH1 HSD17B4 RETN RPS23 CD163 GALNT1 APOD CYB5R3 PRTN3 CTSL FGA ADH1B

Column: Table_5.XLSX-chronic_vs_polyp-Unnamed_1
Caption: We identified a total of 2,749 host proteins across all bile samples (**Supplementary Table S5**)  Click here for additional data file
Genes (143): GAA VCAN TMC4 TIMP1 F12 TMT1B MUC5B COL5A1 SLC15A1 CTSG GGT1 LAMP2 PRSS8 CPA1 NAGA GPX4 AZU1 ANPEP SORL1 CPQ RALB ABCG8 DPP7 C5 PTP4A1 TREH FCGBP CNP ART3 COL6A1 APOOL CTSZ CRP FGA ACSL1 NUDT16L1 S100A8 NOP58 FLNC EHD1 PTPRD COL6A3 ITCH GOLM1 ABCC2 CALM3 CLN5 DEFA3 FGB MAN1A1 ADAM9 CFP MB ASS1 FUCA1 RNASE3 ATP8B1 OGFR FGG MRC2 GNA11 ALDOB DPP4 MYO1D CSTA HEXA H1-2 SSH3 MMP9 SMC3 SLC3A1 PSMD10 PLXDC2 ACADVL MMRN2 APCS TNPO1 SNX18 DSG2 PI4KA MPO RTN4R PTPRM LEMD2 TAX1BP3 LCN2 GAS6 PRTN3 ABCB11 S100A9 BTD RETN LRP1 ENPEP SNX9 TRRAP HRG AP2A1 ADH4 PXMP2 CST6 ELANE ABCB4 RUVBL2 STAB1 FN1 IL18R1 MAMDC4 RAB35 FRK ECI2 ARRDC1 ABI3BP ARG1 LTF LIMA1 STXBP2 CD5L CASP14 C4BPA FOLH1 PROC DPP10 FUCA2 ENPP3 ACP2 CAPN5 CAB39 ACSM3 FOLR3 ABCB1 SLC44A4 DLST CLYBL OLFM4 CES1 NPC1L1 AGFG1 PPIL3 ABCF1 FERMT2 FAM151A MUC5AC

Column: Table_5.XLSX-acute_vs_chronic-Unnamed_1
Caption: We identified a total of 2,749 host proteins across all bile samples (**Supplementary Table S5**)  Click here for additional data file
Genes (102): NUMA1 LMNB1 RNPEP KIF5B RPL35 CACYBP TINAGL1 BCAT2 REEP5 RP2 MSN CNBP CSF1R TUBA1C CADM1 RNH1 ADD2 PPIB HTT IDH1 PDGFRB ACTN1 BCAP31 CANX VCL RPS24 CYB5R3 RPS3A BSG IVD ACAD9 POR ELMOD2 ARL1 DDOST HLCS CORO1A VIM TMED10 RPS5 STAT3 HSP90B1 OAT LCP1 DPP7 GRB2 RPL4 PDIA3 NT5C2 TTLL12 RPS23 FHL2 RBBP7 SEPTIN10 ISOC2 SEC23A USO1 SNRPD2 CRKL SLC25A1 SEPTIN8 RPL26 DUSP14 LAMP1 MAT2A PAFAH2 CRYZ DNASE1 HMGB1 UQCR10 NUDT12 PLS3 POGLUT3 DCTN1 CTSA AK2 LRRC59 ERO1A RPL35A LTA4H REEP6 RPL13A SCP2 EBP B4GALT5 MGAT1 PPM1A RPL5 MYG1 SSR4 NDUFB8 GSTA2 BUB3 S100A7 GPD1 NDUFA6 ADH1A RPL27A FIS1 SRP9 SUCLA2 MPST
